Paper: PMC6757375
Gene lists read by software from the paper's tables and supplementary files (Rummagene). Names were converted to human gene symbols, whatever the organism studied; row order is not kept.

Column: 12967_2019_Article_2064.nxml--Gene_symbol
Caption: heat map visualization of the mRNA expression profile in IgAN was displayed in Fig. **4**  Ten differentially expressed genes confirmed by deep sequencingMAN2B1PTENEDC4HES1SLC39A6CD69B3GNTL1PIAS3ZNF41CBFB
Genes (10): CBFB, CD69, EDC4, HES1, MAN2B1, PIAS3, PTEN, QTGAL, SLC39A6, ZNF41

Column: 12967_2019_2064_MOESM1_ESM.docx-1-Gene_Symbol
Caption: Total cellular RNA was extracted from CD**1**  Additional file 1: Table S1. Primers used to amplify the PTEN and GAPDH genes. Table S2. The top 100 differentially expressed genes in GEO microarray. Table S3. The top 100 differentially expressed genes by RNA-deep sequencing. Table S4. Correlation between 8 dyregulated genes expression and Gd-IgA1 levels
Genes (99): ACTR1A, ACYP2, ADAM10, ALMS1, APBB3, ARF4, ARHGAP26, ARID5B, ARL6IP4, AZIN1, BLZF1, CD69, CDKN1A, CHMP2B, COG4, COQ10B, COX4I1, CSF2RB, CXCR4, CYTIP, DDX21, DDX28, DEF8, DHRS7B, DOCK9, DOK3, EDC4, EIF1B, ENPP4, EPHB6, EPS15L1, ETV6, FADD, FBXL15, FCGRT, GCH1, GRPEL1, H2BC21, HES1, HPRT1, HSD17B11, HSPA6, IARS1, IL1A, INPPL1, IP6K1, KRI1, LMAN1, LRP3, LYRM2, MAN2B1, MAPRE1, MARCKSL1, MBD2, MEX3C, MGAT1, MOAP1, MORF4L1, MRPS18A, MSRB2, NAGK, NFE2, NPTN, OAT, OGFR, OPN3, OXCT2, OXSM, OXSR1, PDZD8, PIGP, PIK3R2, PNRC2, PPP1R2, PRPF38B, PTEN, PTGER2, QTGAL, RAB23, RBBP6, RCN2, REEP4, RPS10, SLC25A24, SLC39A6, SMPD3, TCEA1, TFDP1, THAP10, THUMPD1, TMEM11, TMEM123, TMEM144, TOMM20, TSPYL1, TST, UBE2E3, XPNPEP1, YWHAQ

Column: 12967_2019_2064_MOESM1_ESM.docx-3-Gene_symbol
Genes (8): CBFB, CD69, DDRGK1, EMG1, KLF10, PTEN, QTGAL, SLC39A6
